Paper: PMC11101681 (part 10 of 25)
Source: Rummagene, which extracts columns of genes from supplementary tables. Genes are given as human symbols even where the study used another organism, and not in the table's order.

Column: mmc7.xlsx-SAINT_NT_Analysis_POLE3_vs_GFP-Prey; mmc7.xlsx-SAINT_NT_Analysis_POLE3_vs_NLS-Prey
Genes (1946): WDR75 PSMC1 CRAT VARS1 ZNF598 SSR4 ARHGEF2 RDH11 MRPL16 MCM5 CHD8 PTPMT1 ACTR3 FLII PMPCA HNRNPA0 HELLS TOMM34 CUL3 VPS25 AKAP12 MTAP MAZ KIAA0319L REPS1 SLC25A1 ZC3H11A ARFGEF3 FDPS SQSTM1 MSN NCBP1 AURKB NNT LEMD3 USP7 PSMC3 ARF4 NRDC AP1B1 RPS29 CRNKL1 TMPO N4BP2 CNOT11 IFIT5 AAK1 ZNF536 IARS1 CRKL RNPEP PDS5A FTSJ3 PTCD3 AKT2 MCU EMC2 DENND4A ANXA7 IPO5 SMAP1 RPL19 EIF3D HEATR1 FAF2 COPS7A GUF1 USP47 EMD BYSL NOL10 CTPS1 DHX30 DRG1 LIG1 CTBP2 NDUFS7 TMCO1 GTF2A1 MAPRE1 LRCH2 ATP5MG NSFL1C NOC2L RAB9A PDLIM5 FOXO3 EIF3F AP3S1 RPL7 GPKOW RFC5 EZR EIF3H MACROH2A1 SNRPA SLTM TMEM33 XRCC6 YTHDF1 TUBGCP2 PRPS1 OSBPL11 GLS PPP2R5C RAB1B WDR18 ELP3 HNRNPA2B1 MTCH1 PYM1 SEC16A MCM2 YTHDC2 RBM39 ADH5 HNRNPA3 TAF9B CNOT9 CAPZA2 TMEM97 SULT1A2 COPS3 CUL4B ARFIP1 STAU1 MTHFD1L KRT18 PDLIM3 FMR1 UNC45A RPS5 SMU1 AGTPBP1 GCFC2 FDFT1 DDX39B DDX54 RPL18A TFIP11 VPS26A POLR2B INTS9 RRP1B HERC1 TMEM165 MTHFD1 ADD3 TNXB WNK1 FAM3C MRPS9 CD2BP2 SRSF3 HPRT1 STAG2 ASPH FANCD2 TK1 VRK1 TOX4 LMAN2 EVPL DDX17 ALDH18A1 CKB CCDC137 EBP CENPI PRCC UTP25 FASTKD2 RPL31 GLO1 PHGDH POLD3 PSMD13 GTPBP4 SAFB2 NOL6 ACTR1A SCFD1 SHMT2 SEC24C UBR5 MOGS DIAPH1 ARFGEF2 PC HBS1L DDX47 OAT PUM3 TBL3 ZNF687 TXNRD1 LMAN1 TIPRL SNAP47 VDAC1 NUP214 QTRT2 COIL LIN54 GOLIM4 PSAT1 ITPR3 DHX16 DNAAF5 CAD MAT2A PES1 PSPC1 CROCC RAD50 GOLPH3 PEX19 SPCS3 SRPRA DNM1L DIDO1 PCID2 CPNE1 MYCBP2 GNA11 HNRNPR GOT1 RAB13 ALDH1A2 LPCAT1 DNAJC2 COPS2 GDI2 ARF5 GLA CFDP1 EIF3B PTBP2 NUDT5 PITRM1 MAP3K7 DNAJA1 DDX6 EEF1A2 CRTAP HCFC1 CTTN MAVS VEZT RBM42 MRPS2 FAM120A KIAA1671 RPS7 SSR1 NOL11 AAGAB PRIM1 TBCD PDCD4 DNAJA3 TBC1D10B LSS SNX1 PGM3 EIF3K AFDN NKRF RAB2A NAV1 BRCA1 GPD2 GATAD2B MSH2 CYB5B CDK4 ANKHD1 GART CHMP5 YTHDF3 RPL6 NANP ORC2 RPL11 AAAS RPS26 NDUFS2 SNRPE ATP5MF BAZ1B PDLIM1 DDHD1 YARS1 PABPC1 BOD1L1 YBX3 ERCC6L AMPD2 CSTF2T RAB4A SARS2 JPT1 CEP43 CHTOP PPP2R1A UBE2M DICER1 BUB1B U2AF2 STX7 OBI1 PTPN13 MDN1 EIF3M RPS14 STRN3 ANKLE2 TRIM33 CMSS1 TPP2 STIM1 CBLL1 FLNB RPL12 TMT1A MAPKAPK2 YWHAQ GSK3A CTNND1 PTPA EPS15L1 TXLNG SLC25A3 MAPK1 HAT1 TSFM EXOC2 PHF3 TPT1 RAB8A UROD MDC1 ZC3HAV1 KPNA1 SF3A3 PSMA1 AIFM1 RAC1 ARHGEF16 PSMD8 ETF1 PPP5C UBAP2 RANBP1 BBX H4C1 FKBP5 ANXA2 CALM2 PRRC2B SLC3A2 CTNNA2 DPM1 CPSF1 NUP205 PLCG1 SPTAN1 PRKAR2A TRIM25 PRMT7 ABI1 COASY EIF4E2 PHRF1 HSPA9 RAB11FIP1 MACROD1 MAGT1 PRP4K RIC8A STAT1 MAPRE2 ECI1 LAS1L MAPK3 ZZZ3 AKAP11 PSME2 ERC1 MAP2K1 HSP90B1 PEX5 MPDU1 EIF3E MTA2 ATRX HK2 CHD1L CBX1 ZC3H4 GSK3B RAB10 NAA25 PPP2R2A STRN EMC1 EEF1B2 NAMPT CLIC1 TNRC6A LRRC40 MTMR6 RAPH1 PSMD1 EHBP1 CCDC47 APEX1 SYAP1 STX12 SERPINA1 MRPL48 LUC7L RPS15A PCMT1 RPS3A CCDC124 MTA1 SERPINA6 MAP7D3 CYCS NACA MSH3 CKAP4 PRIM2 CDC42 CDC73 COPB2 ELMOD2 ACOT9 SRSF11 EIF2A SUGP1 ZNF596 TBC1D4 ARPC2 TPD52L2 BCR FKBP8 VKORC1L1 HMGB1 PLAA EEF1E1 LPCAT3 TSR1 KLC1 ACACA TRAPPC5 REEP5 JAGN1 AP3B1 RPF2 AGPAT1 PRPF8 PIN4 RPL27A MCM4 OSBPL9 SND1 ESYT2 HNRNPAB RBM27 PTPN12 TUFM WDR3 TMEM43 DDX52 THEM6 ZW10 SAMM50 FXR2 RCC1 AGFG1 DHX40 SYNGAP1 CDC23 DPH1 DHX29 L3MBTL3 CHAMP1 DPP3 BZW2 ALDH3A2 FANCI DOLPP1 EPS15 NCLN NUP50 WDR62 PDXK RPN2 GOSR1 ATG2B STRBP PFN1 SF3A2 GCLM CDC42BPA RRBP1 SMARCA4 AP3D1 RAB18 SALL2 SNW1 ATIC COPG1 PRKAA1 NT5DC1 RBMX WARS1 KATNB1 RPL9 RPL32 PPP1R12A ABCB10 YWHAZ CHAF1A CAST PGD RPLP0 CSDE1 ARFGAP3 PPAN MGA FBXL5 EP400 NAP1L1 CEP350 RAB7A YWHAE NAE1 ASCC3 NELFB API5 SNRPD2 CPSF3 FASTKD4 BAZ2A TRIP12 EIF3L TBC1D15 RPS16 SPTBN2 NMT1 XPOT PTPN11 CBR1 SLC25A13 EMC7 DCAKD SRP14 DHX8 SRRM2 SENP3 RPA1 LARP1 ACTN4 WDR70 ARGLU1 CLINT1 USP10 ATR CYB5R3 EMC3 CNDP2 AGK CDCA2 DDX5 EEFSEC NASP ZZEF1 GEMIN5 TALDO1 IFT27 PLS3 GMPS PSMD4 PRXL2A BMS1 BCLAF1 INTS12 UTP3 IRS4 ISYNA1 CBX3 ATP2A2 CCT7 DNAJB11 S100A9 RPL17 SPAG9 GK RBM34 UIMC1 NDUFAF4 EPPK1 DSG1 KNL1 AP1G1 NAA15 LAMP1 NME1-NME2 RANBP3 SF1 ARAF MYO6 CA2 OCIAD1 POLD1 TP53BP2 GSR OSBP RPL29 MACF1 NUP107 PALD1 EIF4G1 EIF4A2 DOCK7 MT-CO2 ELAVL1 NDUFA13 CAMSAP1 PGM1 FKBP4 STK26 MYH11 ANXA5 PGRMC2 TP53 CDK5RAP2 DYNLL1 SORD SEC63 POLR3D DNAJC11 PKN2 SAAL1 GOT2 NSDHL DCPH1 RER1 SUPT6H MYH14 PFKM RALY COX4I1 ATAD1 TIMM50 CHAF1B PRDX1 CAPRIN1 YES1 ATP5F1B SEC11A RPRD2 PARVA PPP6R3 CCT2 KATNAL2 AGAP3 CLPP FAU TNPO1 ATP1A1 VCP CBX5 SUB1 MORC2 FNDC3A EIF5B MAP2K3 SNRPD3 MRTFB STRN4 CHD1 R3HCC1L MDH2 ENO1 RCC2 SERPINF2 FASN KNTC1 KPNA3 APBB1 NUDT19 ADD1 RPL34 RIF1 PREP RHOA KPNA2 GBF1 TAF9 HNRNPUL1 ABCF2 DDRGK1 AKR1A1 IWS1 CLIC4 NUP153 MTX2 FRG1 PRPF6 PCCA EPRS1 PHIP ABCF1 TAGLN2 COXFA4 ESYT1 NIFK PPP2R5D PPP6R1 ANKRD17 TTC1 NDUFB4 RSL1D1 ATP6V0A1 RPAP3 SF3B1 SNX5 HSD17B12 RPL38 PPM1G DDX10 AKAP1 MCTS1 UPF2 FSCN1 ZNF638 ARPC1B UBA6 MTR PRKDC FIP1L1 RPS6 CCAR2 TFCP2 CARM1 PUS7 COPA NOC4L POLR3A TOMM20 ACLY RRM1 MRE11 MRTO4 SUPV3L1 DDX56 EML4 PLK1 DHX15 NCAPH PARD3 ATP5MF-PTCD1 PRPF4 TNRC6B KHDRBS1 MCCC1 FAM91A1 UTP20 SPTBN5 USP11 HK1 NUP93 NR3C1 EEF1A1 BPTF AHNAK PML RUVBL1 NVL IGF2BP3 DHX36 RCL1 GNAS NCOR1 SMC1A DNTTIP2 EEF2 IFT46 EPHX1 HADHA PREB PRAF2 DNAJB1 NOP58 SUPT5H ARL8A RPL8 CEP170 ST13 NGDN IFT74 DDX3X HNRNPL CNOT1 COX15 SVIL GNA13 CHERP PARN OGA KMT2A NDUFA10 UBE2O AGPS PITPNB CD2AP NME3 PKM SETX PDIA4 TOP2B SERPINA3 RPL35 VDAC3 ARFIP2 FUS UBR4 NUDT21 CEBPZ MYLK MRPS35 EXOSC9 USP39 BTF3 DNM2 SERPINH1 STMN1 MYO1B KDM3B SKIC3 GANAB BAZ1A XAB2 PRPF38B CDIPT DEK HM13 LTV1 UBA1 ZDBF2 SLC16A1 KHSRP DR1 RPL18 UPF1 VTA1 REV3L EPB41L2 CLN6 IPO4 CDC5L ZNF512 MSH6 TST TKT GET4 EIF2S2 PWP2 HNRNPC PRMT5 RPL13 COQ8A RPL39 TARDBP UBA2 CC2D1A PLOD1 HSP90AA1 CISD2 GSTK1 LRRIQ1 CDR2 POLR2A CHMP2B ARF6 HSPA1A RIOK1 DDB1 STRAP KPRP TMEM109 DVL1 BLMH MBOAT7 RPS11 CAND1 TMED10 SLC2A1 NIP7 ZBTB21 RAB5A GCN1 DBNL WARS2 NOC3L NUP188 RAB1A SNX27 RUFY3 TDP1 EEF1G HDAC1 LTA4H MACROH2A2 TAMM41 HDHD5 ARPC3 BCAP31 POLE TXNL1 HARS1 UTP14A RPS20 HMGA1 PTPN23 URI1 DLD BLTP3A VCL LANCL1 MMS19 PELP1 PPIL1 SFXN1 VPS35 PRRC2C FABP5 THOC2 CNOT3 IMMT SSB PRC1 UTP4 NUP210 RPL24 TIMMDC1 ATP5F1A TASOR NSUN2 AP1M1 CHID1 TBCE HADHB YBX1 PSMC2 SAR1A PLD3 RRM2 RPL30 CLMN JUP MDH1 BACH1 TFRC RDX SPEN MATR3 EIF3J GNAI3 UQCC1 EIF3A MASTL TP53RK CSNK2A2 NSF GLUD1 RRP12 TBCB RPL7L1 RPS8 MRPS30 SIGLEC5 PAPOLA AP2A2 NEK3 NCKAP1 PCNX2 PGAM5 CISD1 CCAR1 DDX42 SLC25A6 MON2 SLC1A5 AIMP2 PDXDC1 TTN CMTR1 TOP2A RAB3GAP2 OCRL TMF1 NEDD1 IPO7 DIMT1 SCAF4 STXBP1 SMARCA5 RANBP9 PSMD3 CTNNBL1 SET CCP110 GPATCH4 GPN1 HSP90AB1 H2AZ2 ZNF185 ZNF512B KPNB1 ECH1 ISOC1 LRIF1 HAUS6 SRPK1 LRPPRC ACSL3 ATAD3A EMC4 PDAP1 AFG3L2 DDX18 ABR CCT3 SAP30BP TTLL12 LSM14B BRIX1 HADH CCDC144A PGK1 APMAP PSME3 EIF4H AQR NSD3 ARFGAP2 POLE3 RBBP4 ZSWIM8 SEC22B ZNF318 YARS2 ACIN1 SUCLA2 THRAP3 ADD2 H1-10 LCMT2 VDAC2 TCOF1 NOLC1 TWF2 THUMPD1 SUGP2 CTNNA1 LBR XPO7 CDK1 SCYL2 TWF1 PAK2 CCDC22 ALDH2 UBP1 NCAPG ATP1B1 CLTC MTMR12 AP3M1 ACADVL RTN4 AP2M1 H1-2 ATP2B1 PSMA7 DYNC1H1 MGST1 SNF8 ZNF605 NDUFA6 TRAPPC3 DDX31 CDK5 DDX20 NBN PAXBP1 LENG8 ACOT7 GTSE1 ZC3H18 PFKL SEC23IP NUP85 HSPA8 PIK3C3 PA2G4 SEC24A RBM28 RFC4 VPS51 CGN EXOSC3 ATAD3B PPP2R5E BAX CCT5 POLA2 CUL2 KRR1 RAB5C CIAPIN1 PSME3IP1 RAN CAMK2D NDUFA9 VIM HNRNPF DAP3 WDR33 RPS13 TPI1 ADPGK RELCH SLK PPP1R10 ZMPSTE24 CNOT10 SMARCAD1 PGM2 PFAS RAB5B EIF4B FAF1 PCNP PPIB DKC1 CCNB1 ERO1A HP1BP3 COPZ1 AAR2 PTPN9 RFC1 NBAS BIRC6 DHX9 SMAD2 ING3 GTF3C5 CSNK1A1 DDX27 BLM CAP1 RPL36A CFAP20 BLVRA TRMT1 PDCD10 TM9SF3 YWHAB COX6C PRKACA RPL3 ACO2 CNP ALMS1 PINX1 ARHGDIA ZGRF1 NUB1 KYAT3 RNASEH2B PHAX BCCIP CDK2 SMC4 SF3A1 SNAP29 SAFB PRMT1 PPAT RARS1 LRBA DPYSL2 PLEC NIPSNAP2 FARSB IRAK1 SMC2 EIF3C SLU7 TWNK UBE3C ASNS LETM1 PITPNA H1-4 RPL5 ME1 VCPIP1 PSMD2 RRP1 COPS5 RPS4X CANX RPS25 RFC3 RBM4 IQGAP2 EIF3G MARK2 NOMO2 OSGEP RPS6KB1 RPL15 HUWE1 AHSA1 JUN LSM14A PI4KA SART3 ARL6IP5 HNRNPA1 RPL4 PTPN1 RTCB MECP2 SEC31A RPS27 ACOT1 URB1 DRG2 LYZ BRI3BP SUPT16H RPS24 TUBG1 GAPVD1 SCAMP3 SPAG5 SMCHD1 RFX5 EIF4A3 PRRC2A CEP97 STAU2 VPS16 TOMM40 HLTF ADAR RPL27 MRPL19 UBFD1 MCM6 INTS1 DDOST CELF2 PSMB3 TOP1 FXR1 DDX50 ZFYVE16 NFRKB PCYOX1 PAIP1 PPFIA2 RBM14 RUVBL2 EMG1 CSK ACAD9 POGZ EMSY NOP56 DCP1A DVL2 DCXR GAPDH CYRIB NOP2 NUP155 SRRM1 ATAD5 ARID4A CHD2 SF3B2 RPS2 USP16 RPS9 CKAP2 TCP1 TFAM DYNC1LI1 PPP2CA SKIC2 LARS2 HNRNPK DHCR7 KIF2A EIF4A1 MTUS1 U2SURP PRDX6 CORO1C EIF5 ACTR2 NCOR2 SSRP1 ZNF711 NSUN4 PYGL RO60 SEC23A ARL1 DHX38 CCT6A SLC25A11 RBM25 ANKFY1 OXSR1 ARHGAP21 GPI CYC1 BTF3L4 ALG10 CUL4A ESS2 LIG3 FLNA PRPS2 CNOT12 TCERG1 GNL1 LCP1 SRSF6 UTP15 CCDC88A EIF2S1 PRDX2 RPL21 PSMC5 DCUN1D5 ORC3 SUGT1 PFKP SYNCRIP AHCYL1 CHMP7 PNP SLFN11 CKMT1A KNOP1 CHRAC1 RPS17 SF3B6 SIN3A ATP2B4 HNRNPD TTK SRP68 PDCD5 ZNF384 EBNA1BP2 RBBP7 SMG9 RAB21 STAT3 WDHD1 NUP133 CCDC134 FKBP11 PRPF38A CEP192 MAP1B NDUFS3 GNPDA1 GIT1 KDSR RAD18 CBS MTREX EDC4 HDLBP XPO5 CYFIP2 RPL14 ERLIN2 PPP1CA PTDSS1 COPG2 TANC1 ERGIC1 FAM162A CNN2 PPIA RINT1 STT3A AP2S1 LCLAT1 NCAPG2 LYAR ATP6V1A SYNRG CDC37 TOMM22 SPDL1 SKA3 DCP1B PAK4 MTX1 ATP5PB TMX2 PYGB ITIH6 DNMT1 RPL36 GTF2I EIF2B5 GTF3C4 NIPSNAP1 EEF1D CCT8 SGPL1 TLN1 PFKFB2 STIP1 APOO CACYBP XRN1 ADSS2 SURF4 DPY19L1 SACK1H XPNPEP1 ARFGAP1 NUP88 NCAPD2 CSE1L SLC25A5 LSM4 PSME1 HNRNPM POLDIP3 UBN2 ESF1 RESF1 CLUH MTCH2 SDE2 CUL1 DDX21 POLA1 HNRNPU PPM1A RPL10A NUCLEOLIN CNOT2 SH3GL1 NPM1 CCNT1 DYNC1LI2 SNRPB2 THAP4 VAPB FBLL1 USP14 MORC3 SDAD1 SLC12A2 WDR36 LRRC59 COG2 KDM1A YKT6 RBSN EIF4ENIF1 SNX2 RECQL IBTK ALG6 SPART ALDH5A1 TMEM214 ATP13A1 SRP54 ILF2 NELFA SRP72 PABPC4 ERBIN PPP1CB SRCAP NAT10 ACADM DSG2 RBM17 ANP32B MAP4 LIMA1 IST1 PTRH2 LPP FAM114A2 PPA1 RPL26 DDX55 PATL1 MKI67 G6PD RALA CCT4 ATXN10 TSN SCO1 NELFE RICTOR MOV10 SYMPK DIS3 CARS2 RABL6 KDELR2 DNAJC19 MIF POLR3C DVL3 CRYBG3 TARS1 EIF2S3 EIF4G2 EDF1 XIRP2 TEX10 TMX1 UTP18 PAICS PSMG1 PSMD6 RPS23 DPYSL5 BOP1 IKBIP ATP5F1C TBC1D5 WASHC5 XRCC5 SEC24B SPCS2 IK WDR44 PAFAH1B1 MRPL37 UFL1 PDS5B SNX4 UQCRC2 QSER1 RPN1 SNX9 RANGAP1 ZFR BACH2 SACM1L COLGALT1 ANO5 UBTF SPTBN1 KIFBP NUP58 RACK1 NOP14 ATXN2L DSP WAPL TOR1AIP1 HLA-A KARS1 SNRPD1 PPIP5K2 NLE1 IQGAP1 ZYX ERI1 STUB1 ARF3 RBM10 MCM7 RPS19 RAB14 TECR PRPF3 RB1 PALLD ECD YEATS2 MYH9 WIZ ATP5PO PIH1D1 NUDC IGF2BP1 SETD2 ATP1B3 SEC61B TIMM17B POLR1E ITPRID2 PSMD12 RFC2 AHCY ECPAS PSMD7 PPP1CC ACSS1 MTDH RAB3GAP1 RPL7A CMBL NXF1 WASHC2C DAD1 GTF3C1 VAT1 ASS1 ILF3 MPG CCDC43 SERBP1 PRDX3 AHCTF1 OSBPL8 SON MAP1S WIPI2 HNRNPH1 DNAJC7 IPO8 DHX33 ZMYM4 FHOD1 FBL MYO5C CLASP2 DARS1 TIMM23 SLC38A2 CKAP5 PHB2 BSG RBBP6 SART1 CHMP4B EIF2B1 SLX4 CCNK RPL23A COA3 RPL23 LUC7L3 BRD2 SFPQ CCDC85C COPB1 ADK PGAM1 YME1L1 TARS2 GPHRB KIF11 PAK1IP1 MCMBP RPL35A RNPS1 CAMSAP3 PIAS2 ICE1 HLCS FAM50A ADCY10 NARS1 STT3B C2CD2L ITGB1 USP9X NSMCE1 TAB2 ERCC5 AFG2A LTN1 MAD2L1 RPSA HDGFL2 SDHA ERLIN1 NEK9 ZC3H15 ANKS1A NONO ATP5MJ CAPN1 CFAP91 HACL2 RHEB EFHD2 MYBL2 IPO9 GPATCH1 BRCA2 VPS26C HDAC2 BLTP3B ALDH7A1 MCM3 DPYSL3 DARS2 DERA VAPA SNRPB SDHB ZNF207 FARSA CMYA5 HMGB3 DDX24 MRPS27 PNO1 HIGD1A YTHDF2 SMN1 CYFIP1 RELA NOL9 PCBP1 BRD4 NUP98 CSNK1E PSMB1 ABCE1 HSPD1 DERL1 SNAP23 TUBB SUMO1 IARS2 XRN2 PSMA4 TEX2 ORC4 NDC1 EIF5A EIF2AK2 STX5 CHORDC1 ADSL PSMB2 PDIA6 SFXN4 NLRX1 G3BP1 SNRPA1 ADNP GMDS KIF13B RAB6A RPL28 ALDOA GHITM CAB39 HSPBP1 GTPBP1 RPS18 TMEM205 HMGB2 SF3B3 HSPA4 KIF1A IGF2BP2 KPNA6 CDK5RAP1 GSTO1 RANBP2 PHF2 SRPRB DIP2B CDK13 SEC23B EFTUD2 GRAMD1A HACD3 GRHPR COG7 MGST3 TUBGCP3 PDCL3 TBL2 KIF5B PREX1 BRIP1 CNN3 HSPH1 RNF10 HACL1 PTBP1 KRI1 PRPSAP2 NPEPPS ATP5MK SEH1L TMOD3 NUFIP2 KIF23 MOB1B S100A10 LIMD1 TPX2 ARHGEF1 MED1 RPL13A UBE2N BCAS3 TRIM28 LDHB BICD2 PHB1 TIMM44 PEBP1 CSTF3 GSPT1 CHD4 SMC3 VAMP7 PSIP1 LRWD1 EXOSC7 UTP6 KNDC1 AARS1 TRMT10C ZFP1 MYH10 HSD17B4 SEC61A1 CHCHD2 HNRNPDL ELP6 WRNIP1 LUZP1 IPO11 CCZ1 TMTC3 DDX51 PDCD11 SCAF11 PRPF19 RPS3 BROX GFPT1 PSMD11 ME2 ELOB TRIP13 METTL1 WDR43 MBD3 ZFHX4 ELAC2 PUS1 ABI2 MYBBP1A TRAP1 MPC2 ZNF451 PDCD6IP PRMT3 HMGN2 MLEC EXOC4 LARS1 SNRNP200 GOLT1B SFXN3 PARP1 GYS1 TYMS S100A8 RTN3 EPHA2 CUL5 CENPV RAPGEF6 TTF2 ABCD3 WDR46 UBAP2L CPSF7 TES PRPSAP1 PICALM GIGYF2 CDV3 FHIP1A EXOSC10 MTOR SCO2 ILKAP PPP4R3A PSAP GNL2 SCRIB FEN1 XPO1 VPS45 RPL37A TMED9 OLA1 CMAS PDCD6 ARCN1 ZNF106 CPNE3 DDX39A BZW1 LRRC47 TP53BP1 SPTLC1 LDHA PSMB5 NAP1L4 GTF2F1 NHLRC2 PHKA1

Column: mmc7.xlsx-SAINT_NT_Analysis_POLE3_vs_GFP-PreyGene; mmc7.xlsx-SAINT_NT_Analysis_POLE3_vs_NLS-PreyGene
Genes (1947): DIMT1 NKRF LTA4H ZNF596 HNRNPA1 PDCD6 SRSF6 RPRD2 RIOK1 RUFY3 POLR3C LRPPRC CD2BP2 IK EIF3D CMSS1 DNAJC2 SLC2A1 ANXA5 ATR AP1G1 WRNIP1 GANAB RAB5C TNXB HDAC1 FEN1 PHKA1 NDC1 ELAVL1 DNAJC7 CISD2 SNAP29 TAF9B ABCE1 TLN1 CYB5R3 TMEM97 PCYOX1 TRIM28 VAMP7 ERLIN1 IPO5 CCDC88A CBX3 IQGAP1 PDCD5 HPRT1 COXFA4 HSPA4 NUP210 TRIM25 TOMM22 CCDC144A COPG2 CAB39 SPDL1 PRDX2 PREP CTPS1 UBR4 CMBL SEC23A PPIP5K2 RFC5 NUDC UBA6 HSP90AB1 FDFT1 MRPL16 CHAMP1 AHCYL1 SLC1A5 UPF2 DDX54 GOLPH3 LIG3 TARDBP PRPF4 USP39 SNX9 DCP1B CPSF1 MYCBP2 ARFGEF3 ZSWIM8 PLD3 RCC1 MSH2 CHMP2B ZNF687 MACROH2A2 MTOR MCM7 HSP90B1 ERGIC1 BIRC6 CDC42BPA NIPSNAP1 ATP5MF PSME2 IWS1 CEBPZ COLGALT1 DCXR DVL3 RELCH RANBP2 MTCH1 CPNE3 HNRNPC ABCD3 CORO1C HSP90AA1 CNOT2 CACYBP HM13 TIMM44 MGST3 LPCAT1 TM9SF3 SNAP47 MAP2K1 RPS14 PSMD2 SKIC2 IQGAP2 EMC2 LRCH2 SYNGAP1 SPTLC1 NUP205 FASTKD2 PSMC3 CENPI IBTK STRBP MBD3 ATP5PB TSFM TFCP2 CHTOP DHX30 SLC25A13 UPF1 BRIP1 CA2 RPL31 HLTF RAN NSFL1C EMC4 MDC1 NOP2 TMX2 UROD OAT MPG MCM3 SEC31A KIF23 FNDC3A MTHFD1L KDM3B VRK1 STAT3 EXOSC7 CTTN NT5DC1 BPTF TBCE QTRT2 DPH1 ALDH1A2 U2AF2 LMAN2 PSME1 ACO2 BLTP3B CFAP91 NUP98 UTP15 CHERP ABI1 ATP5MG STT3A ADSL MACROH2A1 NDUFA6 SNX27 SEC63 SEH1L TMCO1 ZNF106 LSM14A PGAM1 YEATS2 MTAP EMD UBE2N APMAP CEP350 API5 TFRC PHAX SSR1 RTCB IFT74 MDH1 NCAPH HNRNPF PLS3 ITIH6 ZNF605 GRAMD1A CLIC4 NSUN4 PABPC1 NUP58 TEX13C RAB1A PWP2 CLUH HMGA1 EEFSEC WDR44 DNM2 SPAG5 SPEN QSER1 PTBP1 MCM4 RPL13 RPL24 REEP5 DHCR7 LSM14B NELFB TUBG1 ESYT2 DERL1 GAPVD1 RPL30 WIZ SF1 ORC4 ELP3 ANKS1A HP1BP3 ZNF512B ARFIP2 RRM1 ALDH7A1 GPKOW TMEM33 MTA2 OCIAD1 VPS26A ANKLE2 SCYL2 ADK PPM1G PHB1 SNRPA1 PAK4 PCBP1 BBX STRN PIK3C3 MDH2 LPCAT3 DICER1 CNOT11 PKN2 TOP1 PSMD3 AP2S1 CUL4A IGF2BP3 YBX1 PPIA HEATR1 SFPQ COX15 RPL35A SLU7 IRS4 PC RPS3A SET EIF2S2 RAB5A PDS5A DNMT1 LARS1 MED1 DDOST RPL35 RAB13 TOMM40 KIF13B PDCD4 DPY19L1 PINX1 DIAPH1 RPF2 RPS17 OSBPL11 CEP97 ZC3H11A CISD1 SDHA PRRC2A BSG CYB5B PPP1R12A MECP2 ARCN1 RPS26 PSMD12 ALDH3A2 RPS6 DIS3 PA2G4 PPP1CA DDX18 ARFGEF2 SMARCA5 CCT7 CARS2 BZW2 HSPA1A TECR PSIP1 SNX1 EMC7 EFTUD2 ILKAP KIFBP DHX29 ITGB1 SNX5 SARS2 DDX39B NXF1 EXOSC3 RBM25 KARS1 PLAA PRPF38A CLASP2 CHRAC1 CSK NAE1 CDC42 PRMT5 EIF3F SLFN11 NGDN IMMT RPS18 FARSB MRPS35 ATP1B1 CNOT3 ISOC1 DARS2 SF3B2 SFXN3 PDIA6 HK2 MAPRE1 TMPO TMEM109 COPB1 SF3B1 CDV3 PRMT7 AP2M1 APOO RPSA SNX2 KLC1 WASHC5 CAMSAP3 BRIX1 SFXN4 ARHGEF16 PRPF19 EIF3C AHCY RPS6KB1 RCL1 RPL10A CCDC134 CD2AP SRP72 EEF1E1 DNAJB1 STT3B CPSF7 CENPV OSBPL8 RPS16 HLCS CAMK2D BTF3 PRDX1 NIFK AHSA1 SYAP1 MSN KIF5B GTF2F1 EMSY SLC25A3 LSM4 DNAJC11 SNRNP200 AKAP11 PPP4R3A RPL23A CCT5 RPS11 PRAF2 DPYSL5 RPS25 ALDOA PPIL1 CYC1 DHX40 TBC1D15 PTCD3 EP400 GIGYF2 RBM42 HADHB PI4KA RPL29 RAB5B PPFIA2 MYH9 RAPH1 PAXBP1 DENND4A TXNRD1 RTN3 TMT1A RALY TTC1 SUMO1 MKI67 ZYX PPP6R3 GOLIM4 TARS2 CDCA2 CTBP2 BLTP3A WARS1 PSME3IP1 PHGDH XRN1 SSRP1 EBNA1BP2 S100A8 SRP68 EIF4H ELAC2 PLEC SMAP1 CHAF1A AGPAT1 EIF3H PSMA4 CDC5L DYNC1LI2 FHOD1 ESF1 PARN RPS15A MYH14 PIAS2 TRAPPC3 TPT1 CDK5RAP2 OSGEP SSB EIF5A AP1B1 MAPKAPK2 SUGP2 EHBP1 EXOSC10 SAFB IPO11 BRI3BP PSMB3 TBL3 STAG2 TBCD RB1 TUBB EIF2B5 MACF1 CYFIP1 R3HCC1L RPS7 CDK13 ECI1 PRRC2B TP53RK ACSL3 POLA1 AFDN TMOD3 GTF2A1 MTREX VAPA DARS1 PPP2CA FKBP5 ATP2B1 PPP5C FSCN1 PFKP DDX42 TASOR RPS9 RICTOR TRMT10C PRDX6 SPTAN1 PSMC5 XPO7 EZR KYAT3 ATXN2L C2CD2L ECD SERPINH1 ADSS2 GOT1 HNRNPAB ATP1B3 STX7 AP3S1 SMU1 CHCHD2 HMGB2 EPRS1 UFL1 FDPS SON SACK1H AKAP1 AURKB HNRNPL POLE3 UTP25 IFT46 NARS1 MAPRE2 PPM1A DRG2 MORC3 NLE1 CUL4B KDM1A XPOT ZZEF1 GBF1 GTF2I DDX56 WARS2 PALD1 PPP1CC MMS19 KPNA1 RPL18 TARS1 SERPINF2 BCAP31 CKAP4 MTX2 SMCHD1 TEX10 PDCD6IP PSMB2 THRAP3 CBLL1 ADAR SRPRA AIFM1 NUDT21 SRPK1 TST NSDHL ARHGEF2 CMTR1 ADPGK CTNNA2 SPTBN5 ARPC2 PDXK BAZ1B KIF1A MYO5C PCNX2 KIF2A NACA EIF4E2 LIMD1 ARF6 EPHA2 RTN4 RAB4A JPT1 MYH10 ATP6V1A ADD3 NEK3 ACADM PALLD LDHA CHD4 VTA1 RPN2 RPL21 DYNLL1 TCOF1 ECH1 ZNF598 STIP1 EPB41L3 HNRNPA0 SNX4 SLC12A2 SAFB2 CAND1 ERCC5 CCAR2 KRI1 STX12 COIL RPL15 PSMB5 RPL14 H1-4 SND1 PKM VPS51 SNRPB MRTO4 RANGAP1 VDAC3 SSR4 RPL11 RRP12 PHF2 RAB7A SNF8 RELA AKAP12 CAST DDX31 PFKM TRAPPC5 ARFGAP1 SEC24C NEDD1 RHEB FAM162A CIAPIN1 POLDIP3 DLD HARS1 ASPH RBM34 PPP6R1 NUP153 MAP1B SYNRG NAMPT USP47 ZNF384 PAPOLA BOD1L1 SNRPE FASTKD4 CDK1 ARFIP1 USP7 PRRC2C TXNL1 CKAP5 IKBIP RPL8 HNRNPDL PATL1 GOLT1B ABR GYS1 RPL7A MRPL19 PARP1 MBOAT7 SEC11A DYNC1H1 MLEC PRKAR2A KNOP1 LANCL1 NUDT5 ANP32B RPL9 GOT2 EDF1 CFDP1 DNAJA1 SMC3 MDN1 NOL6 MAP2K3 EIF2A RPL27 PDAP1 EMG1 WIPI2 BMS1 CCT4 MAZ CCDC43 CLN6 ADD1 HADH FAM114A2 CUL1 CBS EXOSC9 MGST1 TWNK WASHC2C MIF KIAA0319L PTPN12 PREB MAP7D3 MTR SERBP1 PSAP BACH1 PMPCA FLII NCAPG2 HDGFL2 MYO6 ITPR3 VCP ABI2 ATP5F1B CTNNA1 LRRC59 NOP56 SRRM2 NAA15 AGPS DHX8 PGM2 NOL11 ANXA7 RINT1 CAPN1 MCU PRPF8 GNL1 ABCF1 EIF3G TAGLN2 TUBGCP3 MTCH2 RNF10 WDR33 GMDS RPL32 FBL FIP1L1 THUMPD1 UTP20 CCDC22 CDC23 DVL1 TPX2 SPTBN1 ZC3H15 JAGN1 DNM1L TRIM33 BRD2 PRIM1 RPL7 TBC1D5 EIF2S3 POLR3A TAF9 RBM4 HDAC2 VARS1 PSMD4 CNOT10 RNASEH2B RPL28 SMARCA4 EIF4G1 AQR MACROD1 GTSE1 EPPK1 SLC25A6 WDR3 MOV10 SMN1 CMAS SPCS2 OXSR1 G6PD CNN2 NDUFA9 BCAS3 PDLIM3 TOP2A CYCS INTS9 CAPRIN1 NME3 ZFP1 TMED9 NCKAP1 LIG1 MARK2 ECPAS PPP2R2A PTPN23 TTN OSBPL9 ZFR KRR1 RACK1 SUPT5H SF3B3 TFIP11 FXR2 NAA25 PDLIM1 NOL9 APBB1 MTDH UBAP2 NVL L3MBTL3 RPL7L1 EEF1B2 HAUS6 MOGS PDLIM5 STX5 N4BP2 CCNK ASS1 RFC4 ZNF185 MTMR12 TBC1D10B AP1M1 PTPN13 GK ATP5MJ HADHA PCID2 POLR2A TPP2 DIP2B ACOT7 RFC3 AIMP2 RANBP3 ARHGEF1 RABL6 PITPNB HMGN2 SUPT16H TMF1 NAV1 ABCB10 GET4 EIF3J DCUN1D5 BACH2 EPHX1 MYBL2 SETX TTLL12 ILF2 GNPDA1 ERI1 CUL3 ADH5 UQCRC2 FLNA S100A10 POLE AAR2 LARS2 CKAP2 SDAD1 FAU SH3GL1 MTMR6 FLNB ABCF2 CPNE1 PPIB RAB3GAP2 ARGLU1 RAPGEF6 RPL18A IGF2BP2 DDX39A MYO1B UBN2 TWF1 GNA11 PES1 TOMM20 STAU1 NUP214 SMARCAD1 NUP107 PITPNA TNRC6B SUGP1 ATRX TK1 CCT3 AHCTF1 CCT6A GTPBP4 SART3 CRYBG3 ZC3H4 ACOT9 LTN1 PFKL LUZP1 ARL6IP5 SUGT1 XAB2 TMEM205 WDR62 AARS1 GHITM RBBP7 FASN SNAP23 PRXL2A ACTR1A SUPV3L1 RAB10 NOMO2 FXR1 SF3B6 H1-2 NSF DDX50 YTHDF2 NLRX1 RUVBL1 VPS25 CROCC WDR75 CLINT1 PRMT3 SRP54 RPL23 MCTS1 LPP PGK1 SLX4 EIF5 YKT6 PRMT1 MPC2 INTS12 RPS2 HSD17B4 GEMIN5 SQSTM1 CSDE1 EIF3E WDR43 BAZ1A NCBP1 IPO9 GPATCH4 DHX36 SNRPB2 TBCB HLA-A RPL3 NDUFB4 YWHAE SLTM UTP6 TMTC3 HSPD1 AAAS EEF1G CYRIB H4C1 EIF3K FAM3C MCM2 NNT CHD8 RCC2 EIF4G3 GDI2 CDIPT SYNCRIP MAP1S OGA SUPT6H BROX RPAP3 NUB1 GRHPR SF3A3 DDX51 CCDC47 DAD1 GCN1 PIH1D1 MPDU1 ATAD1 RBMX FBLL1 MAPK1 PRCC CDR2 RAB11FIP1 SNRPA RPS29 RSL1D1 RRBP1 RDX PNP DDX17 LIMA1 DHX33 DDB1 XPO5 PSMD6 XRCC6 ANKFY1 LBR ACOT1 PYGL PRDX3 RAB6A HACD3 TUBGCP2 SRP14 ACTR3 LRBA TMED10 SMC4 RPL27A DDX3X AP2A2 GNAS GCLM RAB21 ARPC3 MRPL37 LUC7L3 NUP155 TSR1 ICE1 SNRPD3 UBE3C CAD LSS COASY RIC8A RPS4X NUP88 DNAJA3 UBFD1 FRG1 MT-CO2 TAMM41 NCOR2 TRAP1 SRSF3 COG2 USP9X ZZZ3 ERCC6L TKT ATIC CELF2 SMAD2 IPO4 SIN3A ZBTB21 CCP110 NOL10 ERC1 POLR3D UNC45A COPS7A STMN1 CSTF3 SEC23IP LCLAT1 NUCLEOLIN CCDC137 XIRP2 TOX4 BRD4 AGFG1 FABP5 SFXN1 EIF3M AMPD2 CNOT9 RAB8A TEX2 PGM3 GPD2 LAMP1 ADNP ATP2B4 SLC25A5 HSPA8 PSMD7 ACADVL SRPRB ARHGDIA ZNF207 OBI1 USP10 ATG2B TNPO1 RPA1 TOP2B RPL36 HUWE1 EEF1D VAPB KMT2A PPP1R10 ATP5PO PPP2R1A CBR1 CHD1 KNDC1 TCP1 FBXL5 PUS7 U2SURP NUP85 HACL2 EVPL MATR3 PEX19 KHSRP PELP1 LYAR SEC24B MRE11 STAT1 KATNB1 NEK9 ZNF711 GNL2 YTHDC2 GPHRB COPS3 NIP7 CGN ZNF638 GSR NDUFAF4 CHMP5 MTUS1 SAMM50 UBA1 ARF4 ZC3H18 PPP1CB CCT8 HNRNPK BAZ2A LUC7L TUFM MCM6 PSMC2 GTPBP1 PUM3 RBM28 RRP1 TRIP13 ING3 HSPH1 NPEPPS KPNA2 LENG8 ST13 COPA POLR1E WNK1 MTX1 PDS5B PPP2R5D ZNF512 PTPA RPL6 PGAM5 PSAT1 RPL13A KPNA3 ZNF318 KHDRBS1 SNRPD2 CAMSAP1 RPL34 RAB9A NMT1 USP16 RPL4 ERBIN FANCD2 YWHAQ CDC37 OSBP ELOB LRRC40 TP53BP1 SUCLA2 KIAA1671 AHNAK PCNP CCDC124 PUS1 NUP133 RBM17 FAM50A RBM39 HNRNPM SHMT2 NPM1 PDXDC1 SPAG9 SALL2 PTBP2 GLO1 YME1L1 DKC1 CNN3 SMC2 DAP3 HELLS PTPN9 YBX3 RESF1 UTP4 ARFGAP3 VAT1 NIPSNAP2 COPS5 HNRNPR DCAKD TIPRL ATP5MK COQ8A WAPL MON2 BCLAF1 ZC3HAV1 CANX RPS8 ADD2 ME2 SVIL RBSN ORC3 SAP30BP WDHD1 DDX20 SRRM1 RPS24 DDX27 NBN EPB41L2 GLA GSK3B THOC2 RAB18 NSUN2 EFHD2 MOB1B NONO TIMMDC1 ATAD3A KRT18 CHMP7 FAM91A1 AGTPBP1 ATP1A1 LEMD3 CSNK2A2 USP14 FHIP1A CFAP20 RECQL PARD3 RNPS1 RPN1 IARS1 AGAP3 SGPL1 VIM EIF3B CSNK1A1 NOC4L RPLP0 PRPSAP1 GOSR1 CYFIP2 COPZ1 POLR2B ITPRID2 NHLRC2 WDR36 PPP2R5E DEK AAGAB ME1 CNOT12 IFT27 MCM5 SPTBN2 CARM1 URI1 PRPS1 ZDBF2 VPS16 PDCD10 RUVBL2 NCLN UTP14A SRSF11 DNTTIP2 DDX21 IST1 ZFHX4 TTK FKBP8 FARSA CSNK1E MRPL48 LETM1 ENO1 STRN3 PSMD13 CEP192 KDSR BLVRA IGF2BP1 FOXO3 TES RAB2A LTV1 SERPINA6 HMGB3 POLA2 ALDH2 PAFAH1B1 RPL26 NSD3 DNAAF5 EIF4A1 FAF2 ALG10 EIF2S1 ALMS1 LRIF1 SUB1 HNRNPA3 COX6C FKBP11 WDR46 UBR5 CHAF1B ZFYVE16 ATP13A1 OLA1 DPYSL2 PHB2 GSK3A STAU2 TALDO1 GSTO1 PTPN1 LCMT2 RPS20 SCAMP3 ELMOD2 SLC16A1 SURF4 SRCAP APEX1 XPNPEP1 PAK2 YWHAZ BOP1 PABPC4 PRPF3 YTHDF1 CHMP4B ARFGAP2 OCRL POLD1 VCPIP1 DDX10 CHD2 NOC2L REV3L DNAJC19 EML4 HCFC1 EEF2 PSMG1 COX4I1 PRIM2 COPS2 PFN1 USP11 CNDP2 ANKRD17 RRP1B UBAP2L DHX16 GIT1 GUF1 AFG3L2 EIF2AK2 PTRH2 HSPA9 NDUFS7 CC2D1A EIF4A3 SLC38A2 IRAK1 ATP6V0A1 ISYNA1 PRPF38B PGD ARL8A XRN2 BLM KATNAL2 DR1 BCR MYBBP1A ANXA2 PGRMC2 RPL12 JUP POLD3 EIF3A ERLIN2 SLC25A1 ALDH5A1 ATXN10 DOLPP1 CCT2 SEC16A RPL36A GAPDH PCCA WDR18 SCAF11 RIF1 CUL5 TRIP12 ALG6 XPO1 CBX1 G3BP1 SCFD1 VPS45 RBBP6 NELFA EIF3L BTF3L4 GSPT1 PAK1IP1 PRPF6 RPS5 RER1 HSPBP1 TIMM17B TIMM50 EMC1 TRMT1 TAB2 RPS27 SORD GCFC2 VDAC2 RPL5 GATAD2B EEF1A2 MYLK CCAR1 DERA CNOT1 RBBP4 ARAF STIM1 DHX15 MAVS TWF2 PRKAA1 ACTN4 PPA1 MASTL RPS3 KNTC1 DBNL ILF3 PPP2R5C TPI1 VCL ATP2A2 NAP1L4 CRKL ATAD3B STUB1 GTF3C5 PITRM1 VEZT UIMC1 EXOC2 PPAT LRRIQ1 DSG2 YTHDF3 RPS23 SKA3 SEC22B HIGD1A CSE1L RFC2 ZMYM4 CPSF3 ESS2 CHD1L GFPT1 RAB3GAP1 TBC1D4 PPAN DDX55 CLTC DCPH1 TMEM214 MAP3K7 MTHFD1 SIGLEC5 MGA MYH11 ACIN1 ALDH18A1 CLPP CHID1 NCOR1 CCZ1 STRN4 CMYA5 CRNKL1 MRPS9 CEP43 TOR1AIP1 MTA1 SNRPD1 NBAS SCO2 PLK1 ARHGAP21 NASP SLK PHIP SEC24A ASNS LMAN1 BLMH AKR1A1 IPO8 POGZ PCMT1 ZNF451 CLMN EIF2B1 CEP170 XRCC5 DDX52 VKORC1L1 ZMPSTE24 COA3 ANKHD1 NOC3L SACM1L CKMT1A THAP4 AKT2 SULT1A2 RFC1 HNRNPA2B1 EBP RDH11 GSTK1 PRKACA YWHAB ASCC3 COPG1 SLC3A2 SETD2 PYGB DDX6 PAICS RPL38 UBE2O LARP1 DDRGK1 IARS2 SERPINA1 MAT2A RAB1B KPRP COPB2 FUS KPNA6 HNRNPU RRM2 SAR1A NOP14 AFG2A KIF11 HNRNPUL1 CRAT STXBP1 CALM2 AGK RANBP1 ACSS1 SKIC3 NUP50 HERC1 HBS1L CUL2 PARVA PNO1 DHX38 MRPS27 PSPC1 CAP1 NCAPG INTS1 TPD52L2 NRDC EMC3 NCAPD2 CCNB1 EEF1A1 CCNT1 TYMS PRPS2 NDUFA10 TP53 THEM6 PHRF1 ATP5F1C HAT1 PICALM SNW1 LAS1L RPL37A MSH3 UBP1 LRWD1 PSMD1 EIF4ENIF1 FANCI MCCC1 CSTF2T SCRIB RPL19 SERPINA3 DDX5 BICD2 MRPS2 JUN H1-10 LRRC47 RAB14 RBM10 NUP93 PDCD11 HNRNPD PEX5 SENP3 BCCIP CDC73 MCMBP IPO7 DPP3 AP3D1 ARF3 HK1 RPS13 GLUD1 NUFIP2 UBA2 PSMB1 NR3C1 BYSL NSMCE1 PLOD1 CCDC85C TNRC6A CDK5RAP1 RBM14 HNRNPH1 MAGT1 DRG1 PREX1 URB1 SPART PDCL3 RPL17 FMR1 TBL2 LYZ ACAD9 DIDO1 HMGB1 GTF3C4 RALA SF3A1 PEBP1 ACACA NOLC1 PSMD11 MRPS30 PLCG1 ELP6 RPS19 UBTF UBE2M HDHD5 ETF1 DCP1A GPN1 SPCS3 SAAL1 ATP5F1A GTF3C1 BRCA2 EIF4G2 SDHB GPATCH1 RANBP9 PFKFB2 BRCA1 CDK4 DSG1 RARS1 SART1 ORC2 FKBP4 ARF5 NAP1L1 ANO5 NELFE NDUFS3 FTSJ3 DHX9 CDK5 VPS26C TP53BP2 MAD2L1 SF3A2 GNAI3 CTNNBL1 GPI PSME3 AP3M1 DPYSL3 LDHB NDUFS2 ZNF536 ZW10 PSMD8 METTL1 NAT10 PRPSAP2 LIN54 ARL1 GNA13 TTF2 ARPC1B ACTR2 BUB1B EDC4 RAD50 VPS35 NDUFA13 DDHD1 SMC1A RAD18 IFIT5 PGM1 PFAS CKB PSMC1 AP3B1 UTP3 TDP1 YARS1 GART PHF3 MRTFB TMEM165 RNPEP UQCC1 EIF5B TCERG1 SCAF4 DNAJB11 MAP4 DYNC1LI1 ZGRF1 HSD17B12 SEC61A1 EPS15L1 RFX5 SCO1 ESYT1 PYM1 AAK1 GMPS NANP PML TFAM ARID4A KDELR2 RHOA WDR70 RAC1 TMX1 YARS2 EIF4A2 PTPN11 REPS1 PSMA1 PRKDC STK26 FAF1 CTNND1 RO60 HACL1 PRP4K CHORDC1 TOMM34 DVL2 SEC23B VDAC1 TANC1 EPS15 SYMPK PDIA4 TMEM43 PAIP1 RBM27 DPM1 SEC61B UTP18 ERO1A ADCY10 COG7 FAM120A NUP188 DSP LCP1 PIN4 SDE2 KNL1 ACLY PTDSS1 TSN CDK2 ATAD5 STRAP NOP58 RPL39 SLC25A11 DDX24 NUDT19 NFRKB S100A9 HDLBP CBX5 BAX PTPMT1 MORC2 EXOC4 PSMA7 DDX47 EIF4B PRC1 CLIC1 CAPZA2 TIMM23 H2AZ2 YES1 DOCK7 CNP SMG9 TXLNG KPNB1 CRTAP MSH6 MAPK3 GLS BZW1

Column: mmc7.xlsx-SAINT_NT_Analysis_POLE3_vs_GFP-HEK293FT_Control_selection; mmc7.xlsx-SAINT_NT_Analysis_POLE3_vs_NLS-HEK293FT_Control_selection
Genes (133): NACA RBM27 HMGN2 CD2BP2 WASHC2C TXNL1 DDX21 YEATS2 PRKAR2A RPL8 NOP2 GPKOW RPL14 PCNP SLC25A1 RPL13 HDLBP GTPBP4 RANBP1 SF3B2 TMOD3 HNRNPA0 BICD2 ECD UBAP2L RPL23 RPL26 DNAJB1 DDX3X EEF1B2 CGN RPS17 DVL3 VIM DR1 NOP56 ZC3HAV1 AKAP1 RPL31 SERPINA6 DVL1 MAP1B VPS51 AHCTF1 DVL2 NSFL1C TPD52L2 POLE3 EPS15 DPP3 SERBP1 CKAP5 RPS13 RANBP2 SUGT1 NONO CEP170 MDC1 APBB1 WDHD1 SPART NAT10 NCAPH HAUS6 SKA3 NUDC NUP214 RPL35A G3BP1 NAP1L1 ATG2B RANGAP1 RRP12 POLA1 CLINT1 RPL34 RPS23 MAP4 CSDE1 RIF1 TP53 ARFGAP2 OBI1 CTTN STAU1 NUFIP2 MYBBP1A CHRAC1 SMCHD1 RPS20 THRAP3 EDC4 RPL7L1 RAB3GAP2 LARP1 POLE BAZ1A NPM1 NOL6 MKI67 LBR ATXN2L SON STMN1 HNRNPD HCFC1 SAFB SERPINA3 DHX29 AHNAK SERPINA1 RPL17 RBBP7 RPS25 STRN3 XRN1 IGF2BP1 PALLD RBSN CHMP4B RPL24 UBAP2 NUCLEOLIN ERBIN MRE11 SYNCRIP TBC1D15 TCOF1 STAU2 PSMC1 RPL23A NASP SUMO1
